Paper: PMC11952791
Source: Rummagene, which extracts columns of genes from supplementary tables. Genes are given as human symbols even where the study used another organism, and not in the table's order.

Column: mmc2.xlsx-Sheet1-Unnamed_1
Genes (24): ACADVL, AKT3, BRAF, BRCA1, CDKL5, COCH, DICER1, FOXG1, GAA, ITGA2B, ITGB3, MAP2K2, MLH1, MSH2, MTOR, MYH7, MYO7A, PALB2, PIK3R2, PTPN11, SHOC2, SLC26A4, SOS1, UBE3A

Column: mmc2.xlsx-Sheet1-Unnamed_12
Genes (23): ACADVL, BRAF, BRCA1, CDKL5, COCH, DICER1, FOXG1, GAA, ITGA2B, ITGB3, MAP2K2, MLH1, MSH2, MYH7, MYO6, OTOF, PALB2, PIK3R2, PTPN11, SHOC2, SLC26A4, SOS1, TECTA
